Gene lists read by software from the paper's tables and supplementary files (Rummagene). Names were converted to human gene symbols, whatever the organism studied; row order is not kept.

Genes (15): ATRX APBB1IP C1QB JUND CD84 SPP1 CYBA TPT1 CD63 C6orf62 OLFML3 DOCK4 CTSD SLC1A3 FSCN1
Column: mmc4.xlsx-Cluster_markers-Cluster_markers
Caption: identified 8 clusters of microglia that express typical myeloid markers (see cluster markers in **Data S2**)  Data S2. Gene lists used for scRNAseq analysis, related to Figure 5 and STAR Methods

Genes (15): FNIP1 PRKCA LGMN TREM2 PLXDC2 SAT1 FCGR1A HTRA1 ARRDC3 RNF122 SAMSN1 NASP IRF2BPL KCNJ2 THAP5
Column: mmc4.xlsx-Cluster_markers-Unnamed_1
Caption: identified 8 clusters of microglia that express typical myeloid markers (see cluster markers in **Data S2**)  Data S2. Gene lists used for scRNAseq analysis, related to Figure 5 and STAR Methods

Genes (14): FTL ITPR2 SLC25A45 DAD1 LAGE3 ENO1 HCCS PDPN CRIM1 JTB GPNMB BMP2K NPC2 FOLR2
Column: mmc4.xlsx-Cluster_markers-Unnamed_2
Caption: identified 8 clusters of microglia that express typical myeloid markers (see cluster markers in **Data S2**)  Data S2. Gene lists used for scRNAseq analysis, related to Figure 5 and STAR Methods

Genes (14): KLF6 CCL4L2 CCL3 EGR1 CX3CR1 SH3BGRL3 HERPUD1 CD36 CH25H RIN2 CCL2 GADD45B CCL4 RHOB
Column: mmc4.xlsx-Cluster_markers-Unnamed_3
Caption: identified 8 clusters of microglia that express typical myeloid markers (see cluster markers in **Data S2**)  Data S2. Gene lists used for scRNAseq analysis, related to Figure 5 and STAR Methods

Genes (14): STMN2 GAP43 BCL7A SOX11 SOX4 SLC4A10 TUBA1A NRXN1 KIF21A CNR1 HMGCS1 SMAD9 MAP1B SLC6A15
Column: mmc4.xlsx-Cluster_markers-Unnamed_4
Caption: identified 8 clusters of microglia that express typical myeloid markers (see cluster markers in **Data S2**)  Data S2. Gene lists used for scRNAseq analysis, related to Figure 5 and STAR Methods

Genes (15): C2orf69 CDC20 FAM111A CCNB2 ARL6IP1 NUSAP1 TICRR HMGB2 CKAP2 CKAP2L MKI67 KIF23 CENPF DLGAP5 TK1
Column: mmc4.xlsx-Cluster_markers-Unnamed_5
Caption: identified 8 clusters of microglia that express typical myeloid markers (see cluster markers in **Data S2**)  Data S2. Gene lists used for scRNAseq analysis, related to Figure 5 and STAR Methods

Genes (15): MRC1 CD163 WWP1 IQGAP2 F13A1 DOCK5 LILRB5 RNASE1 BLVRB CD28 DAB2 TLN1 COLEC12 TGFBI USP36
Column: mmc4.xlsx-Cluster_markers-Unnamed_6
Caption: identified 8 clusters of microglia that express typical myeloid markers (see cluster markers in **Data S2**)  Data S2. Gene lists used for scRNAseq analysis, related to Figure 5 and STAR Methods

Genes (15): KDM6B NFKBIA SORL1 IFITM2 S100A8 FPR1 SRGN SP110 S100A9 B2M TXNIP GET4 DUSP1 JUNB TMEM154
Column: mmc4.xlsx-Cluster_markers-Unnamed_7
Caption: identified 8 clusters of microglia that express typical myeloid markers (see cluster markers in **Data S2**)  Data S2. Gene lists used for scRNAseq analysis, related to Figure 5 and STAR Methods

Genes (40): CKAP2 SCLT1 KIF5B KIF14 NCAPD3 NCAPG GTSE1 BUB1B MELK ANLN SMC4 NCAPH STIL TMPO ATAD2 TOP2A TACC3 TPX2 NUSAP1 C21orf58 NDC80 CDC25C HELLS KIF18A MKI67 NUF2 DLGAP5 KIF20B CENPF CKAP2L CDCA8 PRR11 NCAPD2 CENPK RAD51AP1 DIAPH3 SPC25 ASPM BUB1 CENPE
Column: mmc4.xlsx-Proliferation_markers_1-Unnamed_0; mmc4.xlsx-Proliferation_markers_2-Unnamed_0; mmc4.xlsx-Proliferation_markers_3-Unnamed_0; mmc4.xlsx-Proliferation_markers_4-Unnamed_0
Caption: identified 8 clusters of microglia that express typical myeloid markers (see cluster markers in **Data S2**)  Data S2. Gene lists used for scRNAseq analysis, related to Figure 5 and STAR Methods

Genes (733): HCAR3 HLX STXBP2 CD180 TYMP PTGER4 SLFN12 LPAR5 FPR3 TMEM154 SLC4A7 H4C5 ATP7A ERN1 MISFA SGK1 ACKR2 DPP4 TNFRSF10B SIGLEC16 MYOF SIRPB1 BMP2K ZNF660 TVP23C DUOX2 PIK3CD CC2D2B TUT7 BIK FERMT3 COL8A2 SIGLEC10 CD4 ADRB2 EVI2B CARD9 CD300C B4GALT1 CCDC134 FES CISH CYTL1 SERPINB9 ADCY7 GPR141 NCF1 LPAR6 GSTM2 CASP4 ZMYND15 PLAU HLA-DOA SPP1 ZBTB26 HELB AGAP5 SIRPB2 CARD6 TAGAP IKBIP C1QB ZBTB37 MS4A7 SIGLEC8 NCKAP1L PARP15 MGAT4A ABCC4 THEMIS2 GOLGA8K OR52K1 SPNS3 MAMDC2 PIK3AP1 GRAPL FAM177B STING1 ARAP1 HMOX1 MILR1 FCER1G TASL FGD3 CCDC200 RESF1 SASH3 DIAPH2 FRRS1 GPR34 FUT4 IFNLR1 CTSH SLC2A9 GBGT1 ADGRG5 APOBEC3G FGL2 EIF4EBP1 FAM111A RHOH PLCG2 PARP14 CALHM6 ZNF846 CYSLTR1 MR1 CRISP3 UHRF1 ARRDC5 ZNF100 ERP27 ARL5C DSC2 RASGRP4 MMRN1 ARHGAP15 ANXA2R PPP1R3B SFMBT2 ARHGAP9 PTPRJ MSR1 PIGR GIMAP8 OAS1 TNFRSF11A NRROS PLK3 FCGR3A CD274 MMP14 CSF2RA GPR65 SUSD3 ABCB4 TRIM34 ALOX5AP MYBPH FKBP5 RASAL3 C1QC FMO4 LNPEP ADPRH SLC2A5 WNT2B HCST TFEC NIBAN1 HAVCR2 IL4I1 ST8SIA4 SLC11A1 GNLY PLXDC2 RHBDF2 FOLR2 CSF1R M1AP GNGT2 ARHGAP25 BCO2 EPSTI1 BIN2 N4BP2 FCGR1A CXCL16 BHLHE41 KCNE3 H2BC7 ZFP36L2 LPAR2 CIITA LTB4R2 MYO1F LHFPL2 TLR10 STAT5A CD226 LRG1 GIMAP1-GIMAP5 ABI3 TMIGD2 GIMAP7 P2RY12 CDCP1 GOLGA8H PLA2G7 PUS10 ZNF121 ITGA9 FGD2 TNFRSF10C HCLS1 TMEM273 NFATC2 CTLA4 DENND1C HCK EDA2R CIMAP1B SUCNR1 CTSC A2M DDX43 IL10 BTBD19 NLRP6 UNC93B1 IGF2BP3 GIPC3 MTHFD2 PIK3R6 SOAT1 ZNF808 STAMBPL1 PRRG4 SPI1 TMEM86A TAL1 HACD4 IL13RA1 CEACAM8 ADAMTSL4 CCL4L2 PLD4 SLC67A1 LAPTM5 TSSK4 SLCO2B1 FZD2 IFI16 RTTN CD300A PTCRA CAPNS2 MAF RNF213 AXL FPR1 RIPK3 GIMAP6 ADA2 ZC3H12D CH25H H1-7 TMPPE CARD11 SIGLEC9 USP53 SPPL2A TREM2 ATM PCED1B H2AC21 APBB1IP SNX20 H3C14 P3H2 RNF122 SP100 MYBPC3 PLA2G4A RGS18 CYTH4 GBP5 CMKLR1 CASP8 SSH2 SP140 OLR1 IGSF10 GIMAP1 KANTR ADAM28 ITGB2 CPED1 SRGAP2B CCDC18 IKBKE ACRBP APOC1 TLR4 TLDC2 TNFRSF10A PLD1 FMNL3 PTGS1 CMTM6 TMIGD3 TIMM23B CLEC2D FCMR SUMO4 CSF2RB IL16 NCMAP C5AR2 GNA15 PCP2 WAS SUSD6 LRCH3 BACH1 PDE3B FCGBP RAB38 ARL11 CRACR2A TNFSF18 C1orf162 SPN MRC1 STEAP3 IL17RA KCTD12 USP6 SKIL TMEM150B GRHL3 CYFIP1 GGTA1 GHRL PDPN KCNJ5 NLRC5 GPRIN3 CNTRL ALPK1 PADI1 IL18 COLGALT1 LIPG CD68 ST14 HHEX MLKL PIEZO1 PRAM1 CCDC88B TCIRG1 DENND3 VENTX LYL1 LYVE1 TEP1 H2AC12 RAPGEF6 PLCB2 PIM1 MERTK MAP4K1 SP110 SIGLEC7 BNC2 LPCAT2 IRGM PTPN6 DENND2D STARD5 MSLN ZNF124 ELF1 IRF5 DAPP1 DAB2 PAG1 RNFT1 DYNLT4 H2AC20 ZNF141 CHEK2 TLR6 IL10RA EBI3 SPTLC3 ITGAL ZNF217 ZNRF2 RGL3 FXYD5 RUNX2 RPS6KA1 SFT2D2 SYT6 HTR2B ZNF816 H2BC18 IL15RA DEF6 TMEM106A CDC42BPG ZNF460 CX3CR1 GAB3 FHOD1 RYR1 DZIP1L H2AC8 CD14 DDX60L TMEM156 PIK3CG PLAG1 FGF20 CEBPA AIF1 ITPR2 DOCK2 TNFSF13B NHLRC2 JAK2 MIS18BP1 S100Z GRAP MS4A4A TRAF3IP3 STAB1 AANAT SLC16A3 H2AC7 TRIM6-TRIM34 OLFML2B TNFRSF13C GLIPR1 H2AC17 PALD1 HAVCR1 CLEC19A SOCS6 MAP7D3 NFKBID PLAC8 C1QA SLC17A9 CD53 SAMD9 DUSP1 NMI CSF3R ZNF600 HSPA6 PDCD1LG2 GIMAP4 CARD14 BTK GALNT4 MCEMP1 TMC8 LCN2 ABHD15 MS4A6A SLC7A7 AOAH NBPF20 PIK3R5 SMIM35 TGFBR1 BTAF1 NFKBIZ FCGR3B TAS2R5 C5orf58 ARHGAP30 XIRP1 MX2 HLA-DRA NLRC4 DOCK8 IKZF1 RNF125 CD86 SCIMP TMEM255B SIGLEC14 ARHGAP22 LRRK1 UBA7 TRIM38 TNFRSF1B JAK3 ARHGDIB H2AC13 LY86 SYK GYPC GMFG HAAO TBX19 PGGHG LRCH1 CPVL GAPT RBM47 ASXL2 RNF149 FGL1 PATL2 GPR132 SORL1 LCP2 CLDN7 IRF8 PEAK3 CYBB CYP2S1 CFAP74 ACSM5 KLHL6 OLFML3 F2RL1 KCNQ1 LRRC25 EBLN2 ANGPTL6 CLCN5 C3 CEP135 CABP4 LRCH4 RUNX1 GRN BLNK CDK2 RASSF10 PLVAP SAMD9L CD58 EMB LIPC ANKRD44 SLC1A5 MICAL1 SPATA13 OXER1 H4C13 SH2B3 IRAK3 ZNF90 CACNA2D4 IL1A PYGL KCNK6 CCR1 TMEM52B GSDMA TIFA ERAP2 RNASE6 SLA POC1B-GALNT4 ZNF816-ZNF321P TMEM119 CMTM7 IL6R SCIN CD300LF BMF CD37 P2RY13 RAB39A GPR82 REEP4 MCM5 APOBEC3C RGS1 FIRRM APOC2 TNFSF8 IL12RB1 GPR160 RCN3 C16orf54 FYB1 CGAS TFCP2L1 IRAG2 GMIP ACP3 PTAFR FANCD2 TMEM236 DOCK11 APOBR ITGAM CASS4 TIGD4 RNASE2 LTB4R FBXO47 WNT5A DPYS ANG DOK3 C3AR1 LAT2 POMK LY96 IFNGR1 SHISAL2A TLR2 REL LTC4S DDI2 FBP1 HAMP KCNK13 FAM78A NPL PDGFB C9 TGFBR2 ANKRD22 SP140L H2BC8 FCGR2A H2BC9 ITGB7 NAGA TBXAS1 VSIG4 SAMSN1 NUAK2 SLC60A2 SELPLG EHBP1L1 MKNK1 NCF4 TLR5 GOLGA8J TLR7 SLC37A2 ITPRIPL2 ZNF85 OR52N4 ADPGK GAL3ST4 CCR5 EML4 TREML1 INKA1 RUBCNL PARVG CD69 WDFY4 KCNMB1 TLR1 OTULINL SH3TC1 SIGLEC11 ST6GAL1 TNFRSF10D MNDA ADAP2 SFXN2 SLC16A5 CASP10 DPEP2 CD33 ITPRIPL1 TRIM25 IL4R SOWAHD LY75 OTUD1 CD84 CDKN2A B3GNT5 ASCL4 HK2 TBC1D2B ARHGAP4 ATP8B4 SYTL3 DDB2 IGSF6 GPC2 ARID3A P2RX4 DLEC1 STYXL2 MYO7A ZFHX3 GIMAP2 CASP1 APOC4 VAV1 MS4A14 CREB3L2 HPGDS HPSE MYC TRIM22 HFE KBTBD12 ITGAX CEP295NL ZNF888 DISP1 PSTPIP2 P2RY6 CYP27C1 RNASET2 FFAR4 APOBEC3F H3C4 NFAM1 RREB1 RPGRIP1 CEP55 INPP5D GBP3 MRC2 IRAK2 IL1RAP GIMAP5 C11orf21 RNASE3 TOR4A GCNT2 IER5 DHRS9 TENT5A TLR3 CLEC17A PROX2 PRDM1 CLEC7A MAML3 ATP11C TTF2 NLRP1
Column: mmc3.xlsx-Microglia_Adult_Signature-GeneID
Caption: of genes characteristic of published adult and juvenile microglial signatures (Figure 5A, top panel; **Data S1**)  Data S1. RNAseq gene lists, related to Figures 1 and 5 and STAR Methods

Genes (758): CDCP1 UBA7 CALHM6 NAIP HELB FKBP5 FERMT3 LILRA6 HAMP ADGRG5 PAG1 TMEM273 KANTR RASAL3 TMIGD3 RNF149 CYP2S1 C1orf162 RHOH STAB1 CYSLTR1 SPPL2A RUNX1 FGF20 RGL3 CD300LF FRRS1 LAPTM5 AXL CASP8 IL1A SORL1 CC2D2B DENND1C SCIN PTPN6 CEBPA TRIM22 SAMD9L ZNF600 MSR1 MYO1F LILRA5 FCGR3A SLC7A7 TLR1 APOC1 MERTK ZFHX3 NUAK2 ITGAM COLGALT1 ITPR2 SUSD3 SP140 TLR2 DISP1 SLCO2B1 H2AC12 PPP1R3B OXER1 SFMBT2 GBGT1 IFNGR1 ARHGAP9 RNASET2 CACNA2D4 ZNF808 RCN3 IRAG2 DOCK8 ITGB7 CD226 SIGLEC14 MKNK1 PLK3 CCL3L1 IL6R PIK3AP1 POMK FAM111A CNTRL CCR1 TLR3 TMEM156 ZBTB26 RNASE2 LILRA2 CCDC88B UNC93B1 PLAU BTK TLDC2 CGAS H2AC19 IFI16 ARHGAP25 ITGAX CH25H OLFML2B ERN1 CTLA4 H1-7 ANKRD22 FBP1 DUOX2 DUSP1 APOBEC3G DHRS9 GPR82 IGSF6 SH2B3 CCL4L1 CASS4 SLC2A5 HTR2B IKZF1 H2BC18 CYP27C1 NHLRC2 LRG1 FXYD5 FCGR1A ZNF660 CABP4 IRAK3 TSSK4 RUBCNL GIMAP7 TNFRSF13C FMNL3 SLC1A5 TIMM23B FFAR4 CYBB MYBPH CCDC18 ATP7A IL18 SIRPB2 ZNF217 ADAM28 TLR4 TMEM150B DSC2 SNX20 NLRP6 IRF5 SGK1 ELF1 STAMBPL1 GSTM2 DPYS HAAO IER5 CEACAM8 MS4A6A IL13RA1 MILR1 ZNF85 CEP135 SERPINB9 GRN TMEM255B ACSM5 FGL2 ADAP2 C1QB RAPGEF6 SUSD6 USP6 KCNMB1 FMO4 ANXA2R IRAK2 SIGLEC9 CD37 SLA C5AR2 KCNE3 BTAF1 FCGBP GOLGA8J CD4 SFT2D2 MS4A4A STARD5 NCF4 EBI3 APBB1IP GPSM3 MS4A7 TMIGD2 ALOX5 CPED1 ABHD15 TMEM154 SHISAL2A NIBAN1 B3GNT5 TNFRSF10A CFB C9 SKIL MLKL HCAR3 TENT5A IL1RAP TRIM34 GPR34 DZIP1L HCST LPAR2 NBPF8 IL12RB1 TLR10 ARHGAP15 CCL4 GRHL3 LILRA4 HPSE CDC42BPG OSCAR CD300C ZMYND15 TBC1D2B PCP2 SLC2A9 ZNF100 MNDA BMF EMB TBXAS1 SP110 TMEM86A GRAP IL4I1 TMEM236 APOC4 MGAT4A INPP5D KCNJ5 CARD9 PIEZO1 STAT5A TRAF3IP3 FYB1 CLEC2D PUS10 ADORA3 HACD4 TOR4A SLFN12 BTBD19 PIK3CD RPS6KA1 TAGAP H2AC13 GBP5 XIRP1 C3AR1 CCL4L2 IRF8 CLCN5 PIGR RNF125 ITGB2 P3H2 ARL11 MMP14 CLDN7 EPSTI1 HSPA6 DEF6 PROX2 GIMAP2 SAMD9 ARHGAP4 FANCD2 MCM5 CRACR2A GHRL CD86 C1QC BIN2 RASSF10 SLC4A7 H2AC17 MCEMP1 PTGS1 FCER1G CSF1R RTTN GMIP CCDC134 RIPK3 H2AC20 PYGL GIPC3 TUT7 KBTBD12 ZNF121 HHEX TAL1 SIGLEC16 ARHGAP22 TLR5 ST8SIA4 JAK2 CASP10 PADI1 RNFT1 GIMAP5 TGFBR1 ITGAL P2RY13 SH3TC1 TEP1 LPAR6 DDX43 ACKR2 BNC2 MSH5 PRRG4 CRISP3 TVP23C KCTD12 FUT4 PLA2G7 GPR132 CD14 FCGR2C GNLY FPR1 VSIG4 KCNK6 GSDMD SERPINA1 SIGLEC11 REL DDI2 LRRK1 STXBP2 CSF3R ADA2 HSPA1B PRDM1 IRGM LILRB4 MIS18BP1 LTC4S GBP3 FES ITGB3 NCMAP MAML3 H3C14 HLX DPEP2 WAS SPATA13 VAV1 ZNF888 PLCB2 FGD3 FGD2 ADRB2 TIFA PALD1 C3 DOCK2 NLRP1 TBX19 LAT2 CREB3L2 JAK3 LY96 CMTM6 ADAMTSL4 P2RY12 CISH C5orf58 OR52K1 EML4 CARD6 MAP4K1 CCDC200 GYPC FOLR2 EDA2R DOK3 HCLS1 H2AC21 SPNS3 CSF2RB GIMAP6 LNPEP RYR1 PTCRA SLC67A1 MTHFD2 C1QA FHOD1 SPN ASCL4 SINHCAF HMOX1 BMP2K SSH2 LPCAT2 GPR141 ARL5C TMEM52B HAVCR1 PTPRJ HFE SIGLEC10 LRCH1 ACRBP TMEM106A CDK2 LAIR1 NFATC2 MAF PLD1 LCN2 APOBR CASP4 CD53 LRCH3 RREB1 GRAPL GSDMA PTGER4 ACTL10 TNFSF18 ASXL2 GAB3 AOAH IL15RA FCGR2A RGS1 IL10RA GPC2 OLFML3 SCIMP P2RX4 DENND3 CARD14 MAMDC2 NCKAP1L PARP14 PLD4 CMKLR1 FCGR3B LILRA1 INKA1 EIF4EBP1 GGTA1 ZNF816 TASL CXCL16 ZFP36L2 GIMAP4 SLC60A2 WNT5A PLXDC2 MSLN PLCG2 MR1 LYL1 NFAM1 ARID3A SIGLEC7 SLC16A5 ITPRIPL1 ABCB4 COL8A2 OTUD1 CEACAM21 ITGA9 SP140L SIGLEC8 MS4A14 CD58 NRROS NCF1 LIPG ZNRF2 LTB4R2 TCIRG1 DYNLT4 CD33 ARAP1 FAM78A MAP7D3 IL16 ARHGAP30 LRCH4 MYOF LYVE1 NAGA CEP295NL TGFBR2 DDX60L LPAR5 BHLHE41 RNASE6 BACH1 ERAP2 SYT6 RASGRP4 IKBKE GIMAP1 TFCP2L1 THEMIS2 LILRB1 TNFRSF1B SUCNR1 SLC37A2 PDPN KCNK13 SP100 CX3CR1 LY75 PIK3CG H2BC9 CD84 IL17RA PTAFR CLEC19A GIMAP8 MICAL1 SIGLEC5 PLAG1 OR52N4 RNF122 BLNK NLRC4 CD274 RNF213 CPVL ANGPTL6 PDGFB A2M APOBEC3C DPP4 S100Z PEAK3 CYTL1 SOCS6 ZBTB37 ADCY7 IFNLR1 C11orf21 GPR65 PIM1 LMNTD2 CIMAP1B PLA2G4A GAL3ST4 LHFPL2 H4C5 TMC8 H2AC7 RESF1 PRAM1 MYBPC3 ATM MYC CHEK2 PARVG TTF2 SLC16A3 F2RL1 WNT2B NFKBIZ IL10 PLAC8 PLVAP TMPPE CAPNS2 C2 ANG ARRDC5 PDCD1LG2 DENND2D NMI ATP11C ZNF141 FAM177B MICB ADPRH BIK LY86 EHBP1L1 B4GALT1 SPP1 TNFRSF10B IGF2BP3 PDE3B RGS18 VENTX GOLGA8H CSF2RA SAMSN1 GCNT2 CLEC7A ST14 TIGD4 ATP8B4 RHBDF2 H4C13 FGL1 ZNF90 REEP4 ALPK1 N4BP2 DDB2 GPRIN3 NFKBID SYK PTPRC PGGHG LILRB3 AIF1 SERPINF2 DAB2 TLR6 UHRF1 SELPLG ABCC4 AGAP5 OTULINL CMTM7 TLR7 TREML1 IKBIP CD68 WDFY4 ANKRD44 BCO2 PSTPIP2 KLHL6 TNFRSF11A RPGRIP1 LRRC25 CLEC17A SRGAP2B GLIPR1 FPR3 CCR5 CTSC RNASE3 TFEC H2AC8 SASH3 GOLGA8K P2RY6 H3C4 FZD2 SFXN2 RUNX2 MX2 TYMP SPI1 CD300A GALNT4 ARHGDIB TREM2 CEP55 PIK3R6 ST6GAL1 GNGT2 MRC1 FBXO47 TNFRSF10C FCMR M1AP EVI2B APOC2 CYTH4 AANAT NPL ZNF124 SLC17A9 DOCK11 DIAPH2 CYFIP1 EBLN2 CARD11 SPTLC3 SOAT1 CIITA STING1 CFAP74 CASP1 SLC11A1 ALOX5AP ZNF460 TRIM38 USP53 HK2 IL4R ZC3H12D SYTL3 PIK3R5 ACP3 LILRB2 OAS1 TNFSF13B TNFSF8 STEAP3 HCK CDKN2A APOBEC3F GPR160 NLRC5 HAVCR2 ABI3 RAB38 LTB4R CD69 GMFG ERP27 PCED1B RAB39A FIRRM GAPT TNFRSF10D TAS2R5 ADPGK MMRN1 IGSF10 ARHGAP27 DLEC1 RBM47 PATL2 OLR1 SOWAHD ITPRIPL2 GNA15 TNF ZNF846 LCP2 HPGDS SIRPB1 MYO7A CD180 PARP15 MRC2 DAPP1 LIPC C16orf54 SUMO4 CTSH TMEM119 KCNQ1
Column: mmc3.xlsx-Microglia_Adult_Signature-Microglial_core_signature
Caption: of genes characteristic of published adult and juvenile microglial signatures (Figure 5A, top panel; **Data S1**)  Data S1. RNAseq gene lists, related to Figures 1 and 5 and STAR Methods

Genes (70): RYR1 C3 A2M PLEKHG5 C1QC AIF1 SIGLEC8 LIPG SGK1 SPATA13 N4BP2 FHOD1 TREM2 KCTD12 CX3CR1 CCDC18 CEP135 HTRA1 P2RY12 C1QB TGFBR1 SLC4A7 WAS IRF5 HS3ST4 APOE FCGBP GAL3ST4 RGL3 SLCO2B1 ATP11C CD276 GAREM1 LPAR5 FOXP2 CTTNBP2 CACNA1A GLDN WNT5A PLXDC2 TMEM119 IGF1 ACSM5 KCNJ5 DISP1 SORL1 IFNGR1 CEP55 PDCD1LG2 IL1B TMIGD3 SLA PDPN FRMD4A BTAF1 SKIL CD37 TTF2 ANOS1 SLC2A5 SYT6 TLN2 SIGLEC10 PALD1 GSTM2 BLNK RASGEF1C CYTL1 BHLHE41 OLFML3
Column: mmc3.xlsx-List_of_75_Enriched_Genes-Gene_ENSG_ID; mmc3.xlsx-List_of_75_Enriched_Genes-Gene_Name
Caption: of genes characteristic of published adult and juvenile microglial signatures (Figure 5A, top panel; **Data S1**)  Data S1. RNAseq gene lists, related to Figures 1 and 5 and STAR Methods

Genes (580): GRHL3 IFI16 DOCK8 LAT2 JAK2 OLFML3 MMRN1 GIMAP1 SLC17A9 CGAS H2BC8 ERP27 GBP3 IL1A NPL IL18 ARAP1 ZNF460 PTPN6 MERTK ADPGK WNT2B NLRC5 GLIPR1 FPR1 FCGR1A TIMM23B GNGT2 RNASE2 COLGALT1 TLR4 ITGAM CD58 ARID3A ARRDC5 DAB2 TMEM86A PALD1 H2AC13 TMEM106A PCED1B CARD9 CNTRL TLR5 CDCP1 IL17RA P2RY13 DENND1C TNFRSF13C SKIL PDGFB PLAG1 CD86 ACP3 RAPGEF6 PCP2 NLRC4 MYO1F GOLGA8H C9 ADPRH COL8A2 TRAF3IP3 GPR34 ABHD15 ITPRIPL2 ATM TBX19 APOBEC3C ZNF85 ARL11 RGS1 TIFA TENT5A DDB2 PRRG4 EIF4EBP1 PLXDC2 DOCK11 SP140L RNF125 CLEC7A CD33 GAL3ST4 TAGAP TGFBR1 SFMBT2 PYGL NFATC2 LIPG PRDM1 LTB4R2 ANXA2R SH3TC1 BTBD19 SPN KCNMB1 BIN2 ADAMTSL4 PIM1 TBC1D2B SMIM35 NMI STAMBPL1 NCMAP CYTL1 CYFIP1 MAML3 IL6R FAM111A SUSD6 PIK3AP1 LRG1 DOK3 CASP8 EPSTI1 ADGRG5 GMIP ZC3H12D IGF2BP3 GHRL FCGR3A ITGA9 APBB1IP CCDC88B HAAO WDFY4 IRAG2 ZNF600 STARD5 RTTN GCNT2 ERAP2 RPS6KA1 MICAL1 STEAP3 MS4A14 BIK TYMP CYSLTR1 SAMSN1 RGS18 POC1B-GALNT4 IGSF10 ITGB2 ARHGAP9 RUNX1 HTR2B TMEM255B ZBTB26 ARHGDIB SYT6 ZFHX3 TMEM154 SPTLC3 CX3CR1 ZNF816 RNASE3 EML4 CARD14 IRF5 AOAH HPGDS SLC37A2 UHRF1 HELB ZNF808 LRCH4 SIGLEC10 FCGR2A CXCL16 CDC42BPG FERMT3 CIITA ARHGAP15 FZD2 CDK2 FIRRM CASS4 CISH SAMD9 MS4A6A IL16 MYBPH SHISAL2A IGSF6 TLR3 TMEM150B RUNX2 SP100 ZNRF2 SP110 MAF GIMAP2 CIMAP1B DAPP1 GMFG LPCAT2 ST8SIA4 PLK3 RNF213 PARP14 AANAT INKA1 LCP2 TMIGD2 TAS2R5 CC2D2B PAG1 PRAM1 EBLN2 CPED1 SYK H2BC9 STING1 FGL2 ADCY7 MYOF ITGAL PROX2 SASH3 HACD4 CSF1R ZNF888 RREB1 HK2 FXYD5 GGTA1 SFXN2 FGD3 OAS1 OR52K1 H1-7 H2AC21 KCTD12 N4BP2 DYNLT4 HCST ST6GAL1 CCDC200 IER5 ITPRIPL1 CEP135 OTULINL HLX ZNF660 M1AP A2M NLRP6 CYP2S1 CEP55 P3H2 JAK3 GPC2 SLA LYL1 LRCH1 RNFT1 TTF2 SFT2D2 ANKRD44 DISP1 INPP5D ADAM28 UBA7 ABCB4 CABP4 IL13RA1 SYTL3 SP140 PDCD1LG2 MILR1 RESF1 GSTM2 TAL1 LAPTM5 ATP11C TNFRSF1B GIMAP7 CHEK2 PTPRJ LCN2 TRIM34 TRIM38 GIPC3 SLC16A3 IL15RA HLA-DOA SLC1A5 H2AC8 PLVAP SAMD9L DOCK2 CLEC2D ZNF217 C1QC KANTR XIRP1 PDE3B CD14 FUT4 USP53 MYBPC3 STAB1 C11orf21 PGGHG FMNL3 LYVE1 PPP1R3B SPPL2A ZBTB37 TLR2 PSTPIP2 SLC2A5 P2RX4 SLCO2B1 SCIN MYO7A HPSE WNT5A GRN ANGPTL6 ITGB7 CSF3R SOCS6 LRCH3 P2RY12 BMF MKNK1 DSC2 IL4I1 PLD4 CMTM6 SOWAHD SSH2 CD274 CD226 SLC11A1 CLEC19A TIGD4 RAB38 PATL2 ARL5C MAMDC2 PLD1 CCDC18 IFNGR1 IL1RAP FES KCNK6 GPRIN3 FHOD1 VSIG4 FRRS1 ADA2 TUT7 BCO2 PTAFR OXER1 HCLS1 CPVL APOBEC3G TREM2 TSSK4 LPAR6 CMKLR1 EHBP1L1 HFE SIGLEC16 H2BC18 LTB4R TVP23C ARHGAP30 PLCB2 DIAPH2 CYP27C1 TRIM22 CLCN5 SGK1 PIEZO1 DZIP1L CLDN7 MISFA C1orf162 ZNF846 RUBCNL LY75 RASAL3 GPR65 SLC4A7 LNPEP MTHFD2 DENND3 ANG MX2 B4GALT1 DPEP2 IRAK3 CACNA2D4 BTAF1 NUAK2 SOAT1 ATP7A CD300A MNDA FGL1 SNX20 LPAR2 BTK HMOX1 IRGM TGFBR2 GNA15 REL DPP4 PUS10 ZNF90 C3 TCIRG1 DDX60L IKZF1 FANCD2 ZNF141 MAP4K1 EDA2R SCIMP ELF1 HLA-DRA NCF1 AGAP5 NBPF20 TBXAS1 TNFRSF10A MYC TREML1 H2AC20 IL10RA ACRBP CD4 AXL DDI2 ERN1 FYB1 LRRK1 SLFN12 ADAP2 PLAC8 ZNF121 APOBR RASGRP4 NIBAN1 BHLHE41 PEAK3 IKBIP RNF149 TNFRSF10B PIK3CD CMTM7 CTSC ZFP36L2 CDKN2A SIGLEC9 CCDC134 SPNS3 RNASET2 ABI3 BMP2K FGD2 GIMAP6 CYTH4 C5orf58 DENND2D ZNF124 B3GNT5 SH2B3 SPP1 POMK ATP8B4 GPR82 NFAM1 MIS18BP1 CD37 GOLGA8K OTUD1 THEMIS2 CEACAM8 SLC7A7 STAT5A DUSP1 GIMAP8 TEP1 PTGER4 EVI2B FAM177B MRC2 ARHGAP4 LPAR5 PDPN MCM5 FCGBP PARVG CFAP74 DLEC1 ALPK1 DHRS9 PLA2G4A ZNF100 MGAT4A TNFSF13B KCNQ1 NHLRC2 MMP14 TMPPE C16orf54 LTC4S CD53 GIMAP4 FAM78A BLNK RAB39A NCKAP1L RCN3 SIGLEC11 HCAR3 NFKBID MRC1 PIK3R5 ACKR2 MAP7D3 EMB RASSF10 C3AR1 TLDC2 H4C5 CREB3L2 SPATA13 GSDMA OLFML2B RNF122 KCNJ5 GPR160 PIK3R6 USP6 IFNLR1 SPI1 KCNE3 DDX43 BNC2 APOC2 ABCC4 ASXL2 IL4R MSR1 NLRP1 SERPINB9 ITPR2 SRGAP2B ARHGAP22 AIF1 LHFPL2 FKBP5 SORL1 NAGA RPGRIP1 TRIM25 CYBB RYR1 MCEMP1 BACH1 KLHL6 REEP4 CTSH GYPC SLC60A2 WAS SLC67A1 NFKBIZ KBTBD12 CRACR2A CD69
Column: mmc3.xlsx-VolcanoPlotDE-9-10pcw-Gene
Caption: of genes characteristic of published adult and juvenile microglial signatures (Figure 5A, top panel; **Data S1**)  Data S1. RNAseq gene lists, related to Figures 1 and 5 and STAR Methods

Genes (582): TMIGD2 MRC2 ZNF217 CTSC TSSK4 SP140L BTAF1 MMRN1 DOK3 GOLGA8K H1-7 ADAP2 TRIM22 POC1B-GALNT4 OAS1 TUT7 LRRK1 ADCY7 MCM5 AGAP5 ZNF121 SORL1 ANGPTL6 GIMAP2 ARHGAP9 FGD3 H2BC8 COL8A2 BLNK SH2B3 CRACR2A CD4 AOAH SLC60A2 RAB39A AXL TTF2 CDK2 DSC2 BMP2K IER5 PLD4 HTR2B TMEM255B P2RY13 ITPR2 GCNT2 ATM CARD14 FGD2 BNC2 COLGALT1 CD37 ABHD15 RPS6KA1 BTBD19 PIK3R6 CASP8 PEAK3 RNF213 JAK3 NBPF20 PSTPIP2 IRF5 SCIMP MYC SAMD9 CYP2S1 ERP27 ARAP1 MYO1F ZNF816 TENT5A NCMAP LPAR2 SSH2 CYSLTR1 PDGFB GPC2 CD58 DLEC1 RNF149 BIK ANKRD44 EHBP1L1 STAMBPL1 SLC11A1 ARL5C NIBAN1 VSIG4 CD300A BCO2 PIM1 KCNJ5 GSDMA EMB SNX20 RASGRP4 C3 KBTBD12 RGS18 LHFPL2 CCDC134 EPSTI1 LPAR5 TMPPE RNFT1 SGK1 IGSF10 MSR1 B3GNT5 PGGHG BACH1 SPN HCAR3 GAL3ST4 ARRDC5 LNPEP RUNX1 PDPN CD226 SAMSN1 TRAF3IP3 STAB1 ATP7A H4C5 PIK3R5 CD14 ZFHX3 APOBEC3G SYT6 GMFG CLDN7 BTK PYGL RASAL3 ITGAM DZIP1L NHLRC2 DOCK2 DDX43 KCNMB1 CEP135 TLR2 DAPP1 HCLS1 TNFRSF10A RNASET2 H2BC9 GYPC MAP7D3 FCGR3A TBXAS1 ANG IL16 CHEK2 ATP8B4 CD274 ZFP36L2 ARHGAP4 LY75 GIMAP8 LRG1 DISP1 FAM78A OLFML3 ABCC4 RPGRIP1 NFKBIZ SLC67A1 GLIPR1 TIMM23B PCP2 GBP3 CYFIP1 CLCN5 HK2 MTHFD2 SIGLEC16 ATP11C BMF CD86 TGFBR2 DENND2D C16orf54 MAMDC2 ABI3 SPATA13 RNASE3 H2AC8 CYP27C1 PRDM1 HLX MGAT4A FES MYO7A IL17RA PAG1 ERAP2 FANCD2 KCNK6 ZNF808 SRGAP2B KANTR TREML1 SP110 ZNF660 ITPRIPL1 NPL IL10RA OTUD1 CYBB ZNF600 PTPRJ USP53 MYBPH PDCD1LG2 CC2D2B MISFA LPAR6 SPNS3 CXCL16 PCED1B OTULINL EDA2R KCNE3 CPVL FKBP5 IGF2BP3 NUAK2 IRAG2 PRRG4 TLDC2 SPP1 GIMAP7 MNDA HFE SPPL2A GIMAP4 NFATC2 TRIM25 MCEMP1 IRGM GPR160 TNFRSF10B ZNF846 NLRC5 DHRS9 SYTL3 CDC42BPG PTAFR N4BP2 ACRBP ZBTB37 ZNF460 ELF1 ST6GAL1 MS4A14 ARHGDIB PARVG SLC16A3 ITGA9 ADPGK GGTA1 TIFA SPTLC3 TRIM34 IL15RA CARD9 HLA-DOA RUBCNL FHOD1 ZNF100 MERTK HELB PLAC8 AIF1 CCDC18 ACKR2 MS4A6A GIPC3 IL1RAP JAK2 SASH3 PLVAP B4GALT1 SFT2D2 FAM111A ARHGAP22 FIRRM TIGD4 SH3TC1 TAL1 GPRIN3 FCGR1A CSF1R ZNF141 NMI GMIP IL4I1 ITGB7 MYOF ZNF90 FAM177B DDI2 ZBTB26 CYTH4 CFAP74 PLK3 XIRP1 SYK PALD1 STARD5 C1QC DUSP1 DIAPH2 ABCB4 TAS2R5 DPEP2 PUS10 SLC17A9 C11orf21 MMP14 NAGA IGSF6 C1orf162 ZC3H12D LAPTM5 LCN2 TYMP TVP23C REEP4 ITPRIPL2 C5orf58 SIGLEC10 SKIL LPCAT2 FYB1 NCF1 ERN1 RNASE2 PTGER4 H2BC18 GPR65 PATL2 PIK3AP1 LIPG TLR4 PIK3CD DENND3 ALPK1 ADAM28 ITGB2 PRAM1 TEP1 EVI2B DYNLT4 ARHGAP30 LTB4R2 CABP4 CD53 PLXDC2 FERMT3 ADA2 GOLGA8H CLEC19A SFXN2 EML4 FGL1 TLR5 ACP3 GIMAP6 BHLHE41 RGS1 DAB2 CNTRL EBLN2 TNFRSF13C TRIM38 ITGAL INKA1 UHRF1 RCN3 GNA15 CLEC7A DDB2 KCTD12 CREB3L2 IKZF1 ADGRG5 SP100 STEAP3 REL OXER1 SCIN KCNQ1 MIS18BP1 ZNF124 TMEM150B LRCH3 SOWAHD SMIM35 RESF1 P3H2 CD33 MAF SOCS6 POMK HLA-DRA TMEM86A RAB38 IL6R IL13RA1 CEACAM8 CASS4 WDFY4 CSF3R SLFN12 IL4R HPGDS GRHL3 EIF4EBP1 BIN2 GHRL GPR34 CMTM6 SFMBT2 ST8SIA4 OLFML2B PARP14 PROX2 PPP1R3B RTTN APBB1IP GIMAP1 LYVE1 WNT5A NFAM1 PLAG1 DENND1C TNFSF13B TMEM154 RNF125 SLA MX2 SLC2A5 APOBEC3C FCGR2A ZNF85 CD69 RREB1 SUSD6 CCDC88B UBA7 GNGT2 CACNA2D4 GRN H2AC13 TREM2 INPP5D SERPINB9 KLHL6 CMKLR1 RNF122 NLRP1 FGL2 APOC2 ZNRF2 PLA2G4A IL1A C9 HAAO IFI16 CTSH PTPN6 SLCO2B1 TBX19 SPI1 HACD4 SP140 SIGLEC5 IL18 CIMAP1B P2RX4 MAP4K1 TBC1D2B TMEM106A MICAL1 OR52K1 FUT4 NFKBID WAS FPR1 NLRC4 PLD1 H2AC20 SLC7A7 CEP55 STING1 P2RY12 MKNK1 PIEZO1 RUNX2 CDCP1 LRCH4 GSTM2 SIGLEC11 FXYD5 SAMD9L IFNGR1 LCP2 IKBIP TAGAP A2M HPSE MRC1 APOBR CMTM7 RYR1 CISH STAT5A DOCK8 DDX60L ZNF888 NCKAP1L H2AC21 ACTL10 MYBPC3 LRCH1 ADPRH LAT2 SHISAL2A FMNL3 SLC1A5 ARL11 MILR1 LTC4S IFNLR1 CGAS ARHGAP15 HCST HMOX1 ARID3A LYL1 CYTL1 DPP4 DOCK11 MAML3 SOAT1 SLC37A2 THEMIS2 PLCB2 FCGBP RASSF10 SIGLEC9 TLR3 FRRS1 CCDC200 TGFBR1 CIITA CDKN2A IRAK3 TNFRSF1B C3AR1 ANXA2R LTB4R CLEC2D GPR82 RAPGEF6 SLC4A7 ADAMTSL4 CPED1 NLRP6 ASXL2 FZD2 TCIRG1 AANAT PDE3B WNT2B M1AP USP6 CX3CR1
Column: mmc3.xlsx-VolcanoPlotDE-9-10pcw-Gene_Name
Caption: of genes characteristic of published adult and juvenile microglial signatures (Figure 5A, top panel; **Data S1**)  Data S1. RNAseq gene lists, related to Figures 1 and 5 and STAR Methods

Paper: PMC9616795
